Gene lists read by software from the paper's tables and supplementary files (Rummagene). Names were converted to human gene symbols, whatever the organism studied; row order is not kept.

Genes (7): ATF3 BACH1 BATF CEBPA CEBPG CREB1 FOS
Column: mmc1.pdf-0-bZIP_domain; mmc2.pdf-10-bZIP_domain

Genes (6): ATF3 BACH1 BATF CREB1 TFAM VRK1
Column: mmc1.pdf-5-Protein; mmc2.pdf-15-Protein

Paper: PMC12018551
